Gene lists read by software from the paper's tables and supplementary files (Rummagene). Names were converted to human gene symbols, whatever the organism studied; row order is not kept.

Genes (29): NFATC2, E2F3, GNAS, EPHB4, FOS, FOXO3, ITGB1, CX3CR1, BMPR2, ITGA9, EFNB3, GDF5, EPHB3, ITGAV, SEMA7A, GNAI2, ITGB3, CX3CL1, EPHB2, IL6R, RELN, TNR, JUN, IL6, ADCY7, SMARCA2, SMAD3, KDM3A, MYB
Column: 41467_2022_35095_MOESM11_ESM.xlsx-Brain_Microglia-From
Caption: We employed CCCEXPLOR4**8**  Supplementary Data 8

Genes (76): CSTF2, EPHB3, CAPN3, UBE2D1, KDM5B, FOS, ADCY7, PACSIN1, BLM, SAXO6, MAFK, ELF1, ZBTB4, EPHB2, ITGB3, ROCK2, CBX1, LMO2, RRP1B, SMARCA2, BIN1, PTGDS, POLR2J, ITGA9, NFATC2, CLCN1, CRP, MEF2C, RIF1, CROCC, RYR2, ERCC6L, KDM3A, SF3A1, IL6R, HHEX, ITGAV, BMPR2, ATF3, MSH6, DUOXA1, PHACTR3, JUN, FBXO28, EPDR1, APEX1, SALL4, EPHB4, SIN3A, RAI2, ITGB1, E2F3, MPI, CKM, TCF4, IER5, TFAP4, IRF2BP2, PHF5A, CX3CR1, TAF5, HSD17B14, LYL1, EXTL3, FMOD, TMEM144, ARMC7, ASH2L, NUCKS1, CKMT2, MYB, FOXO3, SMAD3, ARHGAP11A, KCNA7, CENPA
Column: 41467_2022_35095_MOESM11_ESM.xlsx-Brain_Microglia-To
Caption: We employed CCCEXPLOR4**8**  Supplementary Data 8

Genes (53): SMARCE1, FGFR2, ITGA3, FGFR3, THBS3, CX3CL1, STAT3, COL4A5, ITGA2B, THBS1, KDM3A, EGFR, ITGA6, COL6A2, LAMB1, ITGAV, LAMA5, CX3CR1, COL4A1, COL4A3, LAMB3, ADCY7, FOXO3, LAMA3, LAMC1, LAMA4, COL1A1, ITGB4, ITGB1, COL4A4, CCR2, CCL24, ITGB3, ITGA4, COL6A3, VWF, FGFR4, LAMC2, FGFR1, RXRA, RELA, LAMB2, ITGA2, FGF1, COL4A2, PPARG, ITGA1, GNAS, COL4A6, NFKB1, ITGA5, REL, LAMA2
Column: 41467_2022_35095_MOESM11_ESM.xlsx-Lung_Alveolar_MΦ-From
Caption: We employed CCCEXPLOR4**8**  Supplementary Data 8

Genes (341): GNAI2, ABCD2, LAPTM5, PHF5A, APBB1IP, CLIC1, HOPX, NAAA, LRRFIP1, SH2B2, STT3B, MFSD8, NOSTRIN, RYR2, MPP7, RBM12, NFKB1, HNRNPAB, TAF1D, CASP8, LYST, RHOG, ITGA2, RAP2B, RUNX3, N4BP2L1, STAT3, MAFK, IQGAP1, ANKRD44, PLEK, CAV2, DOCK2, SERPINA3, ATF3, HIGD2A, MSN, ST3GAL1, TAGLN2, ZNF276, SLA, CMBL, KIFAP3, PEDS1, PARP9, SORT1, CCT5, MMD, ADCY7, DOCK10, PARVG, PIP5K1B, ADAM15, MCM4, HVCN1, BCAM, CDK13, RNPS1, ITPRIPL2, NPC2, NUDT8, LMTK1, MS4A8, ARHGAP5, ADIPOR2, NUP155, PPA1, PID1, MYBPC3, CARS2, GBP7, FNBP1, CDC42BPB, ITPR2, TNNT2, LTC4S, SRI, CLDN5, SH3PXD2B, UNC119, PRKAR2B, DAB2, ZDHHC18, RAP1B, CA5B, ITGA3, FXYD5, TYK2, TALDO1, GLIPR2, MAN1C1, MDC1, ITGA1, PPARG, RIPK1, SELPLG, EGFR, PLEKHA2, CYTIP, TRIOBP, DBI, SOAT1, PPP2R1B, LRP10, PSMB9, CSK, CEBPA, SPN, PON3, PPP1R18, LPGAT1, LYZ, UBA7, CDC42SE1, MMP19, RIN3, CYTH4, ARHGAP25, ARPC1B, RASSF5, FOXO3, IFI35, TMOD3, CAV1, PNPLA2, NOD1, NMI, SFTPB, GRM1, CAPG, INTU, PDE3B, EGR2, DERL1, GAS6, VRK1, PKIG, SH3BGRL2, TSPO, RAPGEF6, PRELP, TERF1, DOLK, TEP1, PON2, ENPP5, MECR, CSF2RB, DHRS7B, TXLNG, LSP1, ITGA4, GPR132, TOR1AIP1, PLXNA1, OSBPL11, ITSN2, ILF3, CTTNBP2NL, ABCG1, ITGAL, FGFR4, ZNF410, ESYT1, TLR8, MGST1, NECAP2, TMEM120B, MYH9, HSD3B7, KDM3A, FERMT3, MTOR, PTPRC, TTC39B, C16orf89, WIPF1, AP1M1, PAK2, XPO1, MCL1, RXRA, IL17RA, ABHD12, FNDC3B, KLF13, SAMSN1, FBLIM1, PSEN2, PGRMC2, LCP1, TMEM179B, DLC1, ANK3, INF2, SASH3, GTF3C3, RNASE4, PLIN2, TGFBR2, NUP107, CRY1, BTK, ECHDC1, MYD88, IDH2, FGFR1, ERAP1, CD1D, ITGA2B, UCP2, TRAPPC6B, IFNAR2, MAP3K8, CIDEC, ICAM1, AGMO, REPS2, S100A1, ARHGAP17, NFKB2, TRIM65, AGPAT4, ITGB1, MRC1, VASP, TNNI3, FGFR2, BCAR1, SIK2, FKBP15, SNX10, SF3A1, GDA, STK17B, ACVRL1, SLC31A2, RAB3D, RUNX1, TF, ARHGAP9, HIP1, STAT5A, CD36, EHD4, BICD2, CARD11, NFATC1, RALB, RUNX2, VAV1, GPSM3, DUSP7, MBD1, AKT3, SULF2, LRP1, TEX10, ZFP36L2, LRRK1, SMARCE1, CD200R1, CYP4V2, TRPV2, DIP2C, SBF2, ITGB4, DRAM1, DEF6, ADIPOQ, CD44, ABHD5, AIFM2, ABHD15, ITPKB, TMEM38B, FGFR3, PCYOX1, CES1, ATP6V0D2, PEX16, LPL, STOM, MYH6, EML3, PANK3, SAMHD1, MBNL1, PARP4, PIK3CG, STRBP, CSTB, RELA, DGAT1, DTX2, FBXO4, PEX3, VKORC1L1, ITGA5, CLN8, TUBB, CWH43, MERTK, CCT2, MAFF, AHNAK, CLEC6A, TASL, IL16, DHX9, MAP3K3, KIF2A, WAS, GMIP, TRAF5, TRAF6, ITGA6, ARHGAP30, ORMDL3, LCP2, SBNO2, TIPE2, MYO1G, GTF2E2, SCGB3A1, SLFN13, PDE4B, YPEL5, MYO1C, REL, ELP6, ITGB3, CLEC7A, SLC9A6, STK10, ITGAV, CCR2, CX3CR1, CD9, AP1G2, GLIPR1
Column: 41467_2022_35095_MOESM11_ESM.xlsx-Lung_Alveolar_MΦ-To
Caption: We employed CCCEXPLOR4**8**  Supplementary Data 8

Genes (19): ANGPT1, EPHB2, EFNB1, EPHB3, SEMA7A, EGFR, FGFR1, FGF1, ANGPT2, ITGB1, NFATC4, EPHB4, NFATC2, ETS2, ANGPT4, TEK, FGFR2, FGFR4, FGFR3
Column: 41467_2022_35095_MOESM11_ESM.xlsx-Lung_Lung_rec_MΦ-From
Caption: We employed CCCEXPLOR4**8**  Supplementary Data 8

Genes (48): PCOLCE, CUL7, FBLN5, LAMC2, FGFR1, FGFR2, NID1, POSTN, NT5C2, ZYX, HCST, MB, FBN1, GULP1, ITGB1, LAMC1, COL5A2, NFATC2, RINL, SMYD1, MFSD6, ABTB2, EPHB3, LAMB1, VANGL1, NXN, PDLIM7, TEK, EPHB4, OLFML2B, FGFR4, ARMC7, COL4A1, EGFR, FGFR3, DBN1, RBMS2, TGFB1I1, PKP1, ETS2, RAB11FIP4, HOPX, EPHB2, ITGB2, NFATC4, NID2, VCL, EHD2
Column: 41467_2022_35095_MOESM11_ESM.xlsx-Lung_Lung_rec_MΦ-To
Caption: We employed CCCEXPLOR4**8**  Supplementary Data 8

Genes (26): ITGA1, CREB3L3, FGFR1, ITGA2, ITGA9, ITGAV, ITGB3, ITGA2B, NFKB1, EGFR, FGF1, SMAD4, SOD2, ITGA3, RXRA, ITGB1, MTOR, STAT1, FGFR2, FGFR4, COL1A2, IGF1R, IGF1, INSR, CREB3L1, FGFR3
Column: 41467_2022_35095_MOESM11_ESM.xlsx-Liver_Kupffer_Cells-From
Caption: We employed CCCEXPLOR4**8**  Supplementary Data 8

Genes (268): KLKB1, SLC27A5, B2M, COQ3, CD5L, GBP6, FAAH, BCHE, CYP27A1, HLA-A, CROT, ERBB2, ABCC3, TXLNG, ZEB2, ABAT, FYB1, HSPG2, MTOR, CR1L, ACTN1, CP, ITGA3, SERPINA1, MTTP, NAGS, AZGP1, IL17RA, TRAF5, CRP, PTGS2, APOBEC1, NDUFB2, C8G, PGM2L1, SERPINF2, PCYOX1, KMO, ATP7B, SLC17A2, HOGA1, SLCO1B3, ITGA1, FGG, INSR, FGB, APOB, UGT2B28, ABCG8, CAPN5, SLC38A4, ITGA2B, COQ9, PLG, ADHFE1, PLA2G12B, PEMT, P2RX4, ACOT12, PRODH2, CD1D, IL10RB, ALDH7A1, SLC25A35, UGT2B7, APOA5, AASS, CREB3L3, ADAP2, MAFK, HP, NFKBIE, UQCRFS1, TGFB1I1, ALDH8A1, DTX3L, FTCD, C1QA, BBOX1, PEX3, ZC3HAV1, SLC39A14, CYP8B1, NDUFS1, DOK1, STX11, IRGM, RAP1B, NDUFA10, UGT2A3, ABCC6, ABCA1, C19orf38, HSD17B13, HSD17B6, COLEC11, ABCB11, CD72, SLC30A10, FGFR4, LDHD, RBCK1, GBP7, ST3GAL4, SDHB, DDX60, SOAT2, F12, FGFR2, PARVA, TAPBP, ENTPD5, CYP1A2, NDUFA5, RTP4, PML, ABCB4, CD86, GLYAT, F9, ABCG5, KNG1, SERPIND1, CISD1, ITIH1, RGN, AGXT, MGST1, HAO1, PGLYRP2, AKR1C4, A1CF, KHK, SLC6A13, CYP2C8, GLYCTK, NR1H3, C8A, ME3, CTSC, LCAT, C1QB, APOA2, SERPINA3, GBP2, CPB2, TASL, SLC44A2, ITGB3, ACOX2, STAT1, SLC31A1, OTC, F2, ALDH5A1, CA5A, SLC25A22, QPRT, SLC46A3, PDHX, ACP2, IL4R, SLC27A1, AHSG, GYS2, PLIN2, IRAG2, IGF1R, HPX, TLR8, FABP1, GCGR, CYP3A5, APOA4, NLRC5, OIT3, SLC10A1, NDUFB6, CFI, PPM1K, DSE, TDO2, AGMAT, FN1, ITGAL, CPS1, TLR3, MERTK, MAT1A, ECHDC3, LGMN, SPECC1L, RXRA, SLC11A1, HLA-G, ITGA9, PGRMC1, ORMDL3, SDC3, NFKB1, TNF, ACVRL1, SLC25A15, FGFR1, ITGA2, IL27RA, NCKAP1, TFR2, ERAP1, LPGAT1, CYTIP, DOCK10, SMAD4, PARP14, UGT3A1, CYP7A1, GLS2, ITGAV, CMTM7, GLDC, AKR1D1, CYP4V2, AMBP, CREB3L1, DNAJA3, PLCD1, MFN2, TRIM14, CLEC4F, SPATS2, OTUD7B, RIPK3, THEMIS2, SLC17A3, TMEM179B, SOD2, RAB20, DECR2, HSD3B7, GBP4, MBL2, APOA1, MRPS6, FGFR3, IFNGR1, TMEM143, UGT2B17, EGFR, C2CD2, AADAT, SLC38A3, RALGAPA2, F13B, AGPAT2, TAP2, BHMT, STEAP4, RIGI, HK2, C1QC, ASGR2, BAAT, IFI16, APOH, AGXT2, ITGB1, SEC16B, SLC1A2
Column: 41467_2022_35095_MOESM11_ESM.xlsx-Liver_Kupffer_Cells-To
Caption: We employed CCCEXPLOR4**8**  Supplementary Data 8

Genes (40): NHERF2, ST3GAL1, RELA, RUSC2, B2M, CALHM2, TRAF1, SIPA1, RASA3, UBA7, ARHGEF1, TSPAN9, IRF9, CLDN5, CADM3, ITPKB, ITGB1, TRIOBP, IER5, ETS1, ELK3, RASIP1, HLA-A, LRRC8C, CNN2, BCAM, HDAC7, HLA-G, ITGA3, BICD2, TIE1, SH2D3C, WAS, MYO1C, IFI16, ICAM1, FMNL3, PIAS2, MAP3K3, NECAP2
Column: 41467_2022_35095_MOESM11_ESM.xlsx-Liver_Liver_rec_MΦ-To
Caption: We employed CCCEXPLOR4**8**  Supplementary Data 8

Genes (6): IL1B, RELB, JUN, IRF4, FOS, IL1RAP
Column: 41467_2022_35095_MOESM11_ESM.xlsx-Spleen_Red_pulp_MΦ-From
Caption: We employed CCCEXPLOR4**8**  Supplementary Data 8

Genes (84): IL1RAP, TAP2, PRKCB, PFKFB3, BLNK, TRAF3IP3, IRF4, MOB3C, ETNK2, APOH, WDFY3, DPYS, CNR2, CD79A, RASSF5, MAX, EGR1, ANKRD44, IFRD1, MS4A1, CD79B, HP, CD5, JUN, MMD, PTPN22, UPB1, ADAR, TRAF1, STK17B, ZNF592, BACH2, QPRT, NICN1, FGB, PLG, FGA, CCR7, IRF2, BANK1, BCL3, F10, ADAM8, CYTIP, BCL10, HLA-DMA, IL17RA, REL, MAP4K1, SLAMF1, C19orf38, HLA-DOB, FOS, NIBAN3, IKZF1, HLA-DMB, ALB, KNG1, JUNB, BTLA, FCRLA, ITGBL1, SPP2, NFKBIA, CTSW, AKNA, NFKBIE, LAX1, IKZF3, GPR132, SELL, THRSP, HLA-DOA, RUNX3, CA3, CD19, RELB, CD247, CD22, PAX5, FGG, ATF3, AMY2A, EPSTI1
Column: 41467_2022_35095_MOESM11_ESM.xlsx-Spleen_Red_pulp_MΦ-To
Caption: We employed CCCEXPLOR4**8**  Supplementary Data 8

Genes (11): RXRA, ITGA9, ITGA4, THBS1, ITGA2B, ITGB3, NR4A1, TNXB, ITGB1, ITGA6, ITGAV
Column: 41467_2022_35095_MOESM11_ESM.xlsx-Spleen_Spleen_rec_MΦ-From
Caption: We employed CCCEXPLOR4**8**  Supplementary Data 8

Genes (11): DSE, NR4A1, ITGB3, ITGA9, ITGA6, ITGA2B, ITGAV, RXRA, LPIN3, ITGA4, ITGB1
Column: 41467_2022_35095_MOESM11_ESM.xlsx-Spleen_Spleen_rec_MΦ-To
Caption: We employed CCCEXPLOR4**8**  Supplementary Data 8

Genes (10): SMARCC2, EPHB3, ADCY9, EFNB1, EPHB4, EPHB2, NFATC2, NFATC4, ADCY7, GNAS
Column: 41467_2022_35095_MOESM11_ESM.xlsx-Small_int_Small_int_MΦ-From
Caption: We employed CCCEXPLOR4**8**  Supplementary Data 8

Genes (56): LPAR1, MYADM, ARSJ, CCDC102A, ADCY7, ITGA5, AKAP12, TESC, S1PR2, ACTA2, COL12A1, TERF1, CDH11, EPHB4, EPHB2, ADCY9, RAB11FIP4, SERPINH1, NFATC2, ABCB1, SEC11C, RCN3, TUBB6, EVC2, FKBP10, KDELR3, GRB10, NFATC4, ITGB2, THY1, PLCXD2, MFSD6, ANTXR1, PDLIM7, CXCR3, COL6A1, LOXL3, RCN1, DNMT3B, ZAP70, FYB1, PKIG, HIC1, CD3D, SMARCC2, TRIP6, CLIP3, CLCN3, URB2, ASB2, COL6A3, CHST14, BOC, TMEM119, ARMC7, EPHB3
Column: 41467_2022_35095_MOESM11_ESM.xlsx-Small_int_Small_int_MΦ-To
Caption: We employed CCCEXPLOR4**8**  Supplementary Data 8

Genes (38): ITGB4, ITGA2, ITGA9, ITGA6, LAMA1, COL6A3, COL4A6, COL6A2, EPHB2, ITGB6, EPHB4, ITGB3, COL1A2, NFKB2, LAMA2, JUN, LAMB2, EFNB2, COL4A2, TNXB, TNC, ITGA3, ITGA5, LAMC1, ITGA1, ITGA2B, LAMB1, LAMA4, COL1A1, ITGA7, ITGB1, NFATC2, ITGAV, COL6A1, EPHB3, ARNT2, THBS4, NCOA1
Column: 41467_2022_35095_MOESM11_ESM.xlsx-Large_int_Largel_int_MΦ-From
Caption: We employed CCCEXPLOR4**8**  Supplementary Data 8

Genes (74): ITGB3, TESC, SYNGR3, CKM, DCLK1, ITGB6, PCSK1, NFKB2, EPHB4, ABCB1, FBXO28, PTPRZ1, SDCBP2, FBXO15, CDH10, CXCR3, SDR39U1, ARNT2, ITGAV, SCRN1, JUN, ZBP1, RNF216, SDC1, NFATC2, ERBB2, CKMT2, IL4R, ITGA6, KBTBD11, ANKH, SPTLC1, ANK1, ITGA9, SLC16A7, CD40, GFER, GAP43, GPLD1, ITGA7, NCOA1, ITGB4, STARD3NL, TIFA, RBCK1, SCG3, NCAM1, THY1, ITGA2B, PPM1J, ITGA5, TAPBP, SELENBP1, CRMP1, TGFB1, ITGA2, EPHB2, TRIM9, VAMP2, KCNU1, CD3D, RGS3, AK5, ITGA1, LY6H, ATP13A2, WLS, ZNF335, ADCY1, EPHB3, ITGB1, IDH2, IKZF4, ITGA3
Column: 41467_2022_35095_MOESM11_ESM.xlsx-Large_int_Largel_int_MΦ-To
Caption: We employed CCCEXPLOR4**8**  Supplementary Data 8

Genes (20): ITGB7, ITGAV, STAT4, FN1, ITGA6, CREB3L2, TGFB2, SPP1, ITGB3, SMAD3, TGFBR2, RELN, ITGB5, COMP, ITGB1, THBS4, NFKB2, ITGA5, VTN, ITGA4
Column: 41467_2022_35095_MOESM11_ESM.xlsx-Peritoneal_Peritoneal_MΦ-From
Caption: We employed CCCEXPLOR4**8**  Supplementary Data 8

Genes (63): MSR1, FLNC, ITGA6, IL4R, NFKBIA, C16orf54, SMAD3, UBE2D1, JUNB, EGLN1, ZC3H12A, NFKB2, ITGB1, KSR1, KCNG4, ITGB7, SIX1, APBB1IP, INPP5F, KCTD15, C5AR1, TNFRSF1B, STAT4, ITGB5, SSBP3, BIRC3, SELPLG, ZCCHC2, ITGAV, DAPP1, PABIR1, GIMAP8, ICAM2, ITGA4, TNFAIP3, CD14, ICOSLG, CLEC4D, IFI35, PTPN18, BATF, SNX20, DENND1C, ZNF503, NFKBID, TRAF1, SYNC, CREB3L2, TNF, TGFBR2, CD40, ITGB3, MYBPH, CD37, ANKRD46, SLC7A2, RELB, METRNL, TRAF3IP3, COPZ2, NALCN, ITGA5, UBASH3A
Column: 41467_2022_35095_MOESM11_ESM.xlsx-Peritoneal_Peritoneal_MΦ-To
Caption: We employed CCCEXPLOR4**8**  Supplementary Data 8

Genes (13): ITGAV, ITGA2B, CHAD, SPP1, ITGA4, ITGA1, ITGB5, COL2A1, ITGB1, COMP, ITGB3, FOXO3, ITGA5
Column: 41467_2022_35095_MOESM11_ESM.xlsx-Bone-BMDM-From
Caption: We employed CCCEXPLOR4**8**  Supplementary Data 8

Genes (17): MYLK3, DIP2C, MTUS2, GRM1, ITGA1, FOXO3, STT3B, ITGAV, ITGB5, ITGA4, ITGB3, MTOR, IGSF1, ITGA2B, ITGA5, ITGB1, SCN5A
Column: 41467_2022_35095_MOESM11_ESM.xlsx-Bone-BMDM-To
Caption: We employed CCCEXPLOR4**8**  Supplementary Data 8

Paper: PMC9712610
